Paper: PMC12001594
Gene lists read by software from the paper's tables and supplementary files (Rummagene). Names were converted to human gene symbols, whatever the organism studied; row order is not kept.

Column: 12863_2025_1312_MOESM1_ESM.docx-5-Gene
Genes (20): APBB1IP, B2M, CCL3, CCR5, CD14, CDH1, CDH13, CTSS, EGF, ERBB4, ESR1, GABRB1, MPEG1, NRG1, NRG3, NRXN1, OPCML, PTPRC, SPI1, SYK
